Paper: PMC9398117
Source: Rummagene, which extracts columns of genes from supplementary tables. Genes are given as human symbols even where the study used another organism, and not in the table's order.

Column: can-21-0163_supplementary_data_4_suppsd4.xlsx-genes_correlated_HSPA5_belt_2-Unnamed_0
Caption: genes positively correlated to Hspa5 in the Beltran data set  Click here for additional data file
Genes (2373): METTL25B, RSPH9, PEPD, ELK1, PDE6D, EPN1, EIF5A, IFNK, SNAPC5, ST7, PSMB5, BECN1, BZW1, ABCF3, YRDC, FKBP1A, COX4I1, TGFBRAP1, IDH3G, UBE2J2, RPN2, MOSPD3, NUDT22, TRMT1, RAB14, SARNP, ECH1, KHDRBS1, NAGA, BRF2, FH, ZMYND19, PPP1R26, METTL1, CHMP4B, SETD6, VIPAS39, ZC3H7B, HSPA9, RHEB, FARSB, TMED4, TMEM115, CCT5, NOAZFP, GGA2, EIF4EBP3, MCFD2, PTTG1IP, PREP, EMC4, FBXW5, FMC1, TNPO2, EZR, SCLY, GEMIN2, PIGS, ITGB1, GANAB, OSTC, DRAP1, CD59, RAD23B, ATP5PF, NUBP1, GALE, NUDT5, MRPL55, SKIC8, ITGB1BP1, GLB1, ACO2, AGAP3, TIMM10B, AP1S1, POLR1H, RAB13, UTP14A, NUDT2, KLF10, PSMD10, ST20-MTHFS, KLC4, NT5C1B-RDH14, TACO1, HINT1, MTG2, UBE2Q1, EMC10, TIMCC, PTPN9, EME1, ITPA, DDX23, PSG11, FAM161B, TMED2, SNRPA, CASP6, ACP2, PSMB6, PRAF2, ERGIC3, MRGBP, MRPL57, HNRNPA2B1, AVEN, MRPL49, UBAP2L, DHRS1, ACADVL, TPD52L2, MRPS26, JOSD1, TAP2, MIEF2, SEPHS1, MANF, DPP9, DDX24, CCT4, CPNE1, RFXANK, LMAN2L, EMC9, CINP, TCEAL4, LRRC59, DNAJC30, TMEM127, SLC35A2, INTS11, DTD1, CD99L2, DERL2, GBF1, MRPS2, MRPL32, PEX11B, CCZ1B, TAF15, ABHD4, STIP1, PRADC1, CIZ1, UBP1, WHR1, ERAL1, ENO1, IARS2, NUDT15, EIF2B4, SCRN2, TARS2, SMIM15, TMEM186, FNDC9, ILKAP, FAAH, VMA22, PSMD14, MTLN, FAAP20, SEC13, CAPZB, HM13, PPIB, MRPL28, NFYC, PRPF31, CNIH4, SPCS2, KCTD6, ASPSCR1, USP21, P4HB, MYL5, TCEAL3, SUCLA2, RHBDD2, RNPEP, ARMC7, MSTO1, BSCL2, NUDT9, CCT3, SNAPIN, NIBAN2, GRIPAP1, TIMM44, PRUNE1, CBX1, DNAJC1, DDX49, ZNF444, MRPL45, SDF4, SAMD4B, DOHH, TMEM60, TMCO1, SLC38A12, CDK16, ADI1, LONP1, ZNF275, NOP56, MRPS22, SNAPC4, MCAT, COX7A2, TMEM109, UQCR10, TNFAIP1, MYL6B, TSFM, ARL8A, TRIM69, SLC27A4, CLPP, SLC25A17, HSPE1, NUP62, SIGMAR1, PRPSAP2, TBC1D10B, GLT8D1, SRP72, TAF11, TUFM, EIF4A1, OCRL, CHURC1-FNTB, SEC63, CCDC97, ESRRA, ANAPC2, PPAN-P2RY11, NCLN, HDAC3, SLC35B2, RPLP1, PSMA5, GGCT, CCDC124, GBA1, POLR1D, PTDSS2, MLANA, HNRNPAB, CLTA, SLC35B3, SMG7, NDUFS7, AAGAB, SMIM12, MRPL10, ORMDL2, SWI5, NDUFS5, SLC35C1, TPMT, TMED1, ARF3, PRELID1, SERINC3, NXT1, EIF3M, SETD3, ATP5MC3, ZMIZ2, FKRP, FAM167B, EIF2B5, PLD3, NUCB1, SNX8, NACC1, ANAPC16, TRIAP1, HIRIP3, GFRAL, SMCO4, ZFYVE19, SEPTIN2, COX5B, DNAJC10, TREX1, GNPAT, SS18L1, IFI27L1, CCNQ, TTC4, TIMM10, GOLGA2, MFAP1, WDR75, CSNK2A2, LBHD1, MDP1, COQ9, WDR5, NOSIP, COPRS, TM2D3, ETHE1, LEMD2, SAP130, WIZ, ATP5MF, KDM5C, CSTB, ICMT, SELENOS, PGRMC2, SNF8, PPP1R11, DYNLL2, TAOK2, MLX, UBQLN2, COX6A1, HNRNPA0, B3GAT3, PDIA3, ARL2BP, RABGEF1, MOB2, MAPKAP1, NDUFC2-KCTD14, CBY1, DDX42, ABL1, ZNF593, TMEM41B, GDF9, GEMIN6, UBL5, PPIF, DDX56, PPP2CA, KDELR1, BUB3, LRPAP1, AKR1A1, TRIM65, MLST8, PCBP1, METTL13, PAAF1, GPR108, PIH1D1, TP53I3, BCS1L, NONO, TBC1D17, PTOV1, CLPTM1L, TMEM39A, MEA1, H2AC4, THTPA, NDUFA8, NFU1, SKIC2, CNIH1, HSD17B14, CYB5R3, NAA20, HCCS, ATG13, VPS4A, PRMT7, YARS1, TMEM70, PITPNB, MRRF, MIEN1, BLOC1S3, AHCYL1, PSMB4, URM1, NDUFA3, ZNF2, PEDS1-UBE2V1, AMN, TMEM79, SNRPD2, PDRG1, ZBTB9, SUMF2, JPT2, TMUB1, TXNL4A, CCT6A, PHYH, AIMP1, GLYR1, POLRMT, TOMM6, TUBA1C, RPL27, MRPL2, EDC3, GOLM1, TRAF2, RBM14-RBM4, AGPAT2, DNAJC17, XPNPEP1, PRPS1, SMIM26, DDAH2, KTI12, EIF6, SUMO3, UBFD1, RING1, PRPSAP1, FAM234A, COA8, NDUFS3, LGMN, SRSF9, USP40, SIRT3, RP9, RRP1, SEC61G, DGCR6, FSCN3, PARK7, PLLP, COX17, PARP9, APEX2, DNAJB12, COPA, NOP10, ANAPC10, COX5A, FAM156A, NUCLEOLIN, BNIP1, SZRD1, YTHDF2, COPS7A, GBA2, NUDT17, TMEM203, TRAPPC6A, YTHDF1, ZNF212, KGD4, GSTZ1, SERINC2, SEC31A, SURF6, URGCP-MRPS24, CAMLG, TRAF4, EXO5, LAPTM4B, PSMB2, PSMD11, NDUFA1, NKIRAS2, TMEM106C, SERP1, ZNF513, DYNC1LI2, HDAC1, NOP2, TSSC4, COIL, UTP3, MAD2L2, TREX2, IST1, CHCHD4, NUTF2, NUBP2, RPRD1B, BET1L, TRA2A, WDR13, NAIF1, TAS2R46, ESD, COPS9, AKT1S1, BCL2L2, WBP1, SPRYD4, COPB1, NEDD8, ATP5MK, SEPHS2, GLOD4, EIF2S1, PRKACA, ATP5MC1, UMPS, GTPBP3, GCNT7, RPL36AL, TMEM205, TMEM51, DMAP1, RAB11B, CHCHD6, BTD, SPRYD7, HNRNPM, UBE2I, ARFGAP2, HSPE1-MOB4, IL4I1, ADRM1, LYPLA2, SSR4, TBL3, SURF4, CTTN, PPP1R7, CRY1, PEX10, MYL12B, UTP4, AUP1, BMS1, BOLA2B, ANXA7, MECR, EDF1, UQCR11, TM9SF2, CERS2, DNPEP, NOP58, GART, SRF, MON1A, NPIPA5, MTX2, TSR3, COX6C, ARCN1, OPA3, CCT8, PGAP3, CDPF1, MRPL27, NAPA, TMEM181, PPP4C, MPND, ABCF2, WDR33, FUBP3, NSUN4, EIF2B2, TMED9, CENPB, AP5Z1, PQBP1, RALA, NSMCE1, PNO1, RBX1, TAS2R39, TRIM26, SEC11A, MRPL34, PRDX5, FARSA, IMP4, ENTR1, PIGP, OXSM, PPP5C, RCC1L, OR2D3, NOMO1, PREB, CLN3, CD9, EIF3CL, MPLKIP, POLDIP2, PHETA1, SPNS1, MRPS10, VPS52, SRP14, EEF1E1, STAU1, GSG1, PIN4, B4GALT7, AARS1, PSMC3IP, SLC1A4, U2AF2, BCKDHA, MRPS18A, DAD1, DNASE1L1, NUDT14, NOL7, POLD2, RPL7L1, PSMG1, CCDC127, ALG12, SLC25A25, OVCA2, CHMP1A, AGPAT1, PTPRA, BIN1, CCNYL1, DVL1, GRHPR, DYNLT1, PSAT1, LRRC41, RAB1A, NUP42, H2AC20, NHP2, STK25, EI24, CSTF1, SNRPA1, ACTR10, ZNHIT1, ARL2, PWP1, TRIM51, NDUFS2, SHMT2, NFKBIB, DTNBP1, TMEM263, NDUFAF3, ARFIP2, SLC44A1, POLR2H, COMMD7, VAPB, MBTPS1, MEN1, GLRX3, TMEM250, HAUS7, PHF13, CHMP4A, PGAM1, HPCAL1, OTUB1, CLNS1A, MYDGF, SLC66A1, POLR2L, MRPL36, RNF4, PABPN1, COX16, EIF4G2, MRPS24, BUD31, CASP7, ZMPSTE24, SNRPD3, COX7B, MRPL40, ARL3, RCE1, PSMA3, MAGOH, MFF, MRPL44, DPY30, ATIC, DHPS, PSMC3, DDX39A, COMMD3-BMI1, PDIA5, UQCC2, PKM, COQ4, TPRG1L, RNF187, TMEM126A, NDUFB11, PES1, MYPOP, CDC26, G6PC3, UBE2L3, MRPS7, MRPS15, ANAPC13, BPNT1, SDR39U1, INO80B, PLOD1, COQ5, CRYBA1, DSTN, NAGLU, SNX12, EMC8, KCTD11, HSDL1, ABHD14B, GNPDA1, RPF1, MRPS11, SNRPB2, CAPN1, PRICKLE4, TMEM9, AIFM1, PHB1, BAK1, SNAPC2, SPCS1, PNPLA4, MAPRE3, HYAL2, MVB12A, ERI3, NAXD, PSMB7, PYGO2, PPP1R14B, CCDC22, SYVN1, IDH3B, GGCX, GDI1, LYG1, JMJD8, PHGDH, LGALS1, BCAP31, E2F6, CTNNBL1, TOMM34, SDC4, KEAP1, CIAO2B, WRNIP1, POR, CHCHD1, WDR83OS, HSBP1, CISD3, SF3A3, FAM217A, H1-4, GNB1, UBL4A, SGTA, TEF, TMEM184B, UBIAD1, PIAS3, NMT1, NABP2, LAGE3, CYP2R1, SLC17A5, MPG, SPTLC1, HAX1, UFD1, BRPF3, GET4, CHRAC1, TP53I13, TRMT112, DHX30, MTERF4, EMC6, MAGED1, EIF3B, CAD, AKT1, NOP16, NDUFB5, PKNOX1, UCK1, GNAS, SLC39A9, GLB1L, PTRHD1, IMP3, HNRNPA3, SSNA1, TIPRL, ACVR1, PLEKHM2, H4C2, TINF2, CCNB1IP1, TMBIM6, CKS1B, MRS2, HIKESHI, DVL3, RPL36, MGST2, COG4, PRXL2B, RPL26L1, ARHGAP1, NFKBIL1, TUT1, GPX4, CHID1, TSR2, COMMD3, RIOK2, FABP2, NRBP1, DAZAP1, MED29, SNRPF, DDX41, PHF5A, CCDC92, BYSL, GPAA1, LZTR1, CHPF2, STK16, SLC9A1, PEX19, PTBP1, TRIP4, ACTN4, CCDC142, NENF, STAT2, VCP, CFAP410, TRAF7, SLC33A1, ABCB8, COX7A2L, SLC39A7, EIF3I, VKORC1L1, RDH14, MRPS21, CAPRIN1, ATP5MJ, THAP8, EEIG1, SSR1, CYB5D2, ZNF32, MUC22, PMM1, SLC41A3, SERPINB6, MRPL35, TEN1, OS9, GNL1, DNTTIP1, ZNF574, HADH, DDOST, SNX19, GTF2A2, ACTR1A, SNIP1, ZNF408, SRM, AK2, RANBP3, FBXO8, PPIE, KDSR, MED9, PSENEN, DGUOK, LSM2, APOO, RABAC1, SMPD4, ACIN1, DMAC2, ARF1, SDHA, TRAPPC3, TRIM28, PILRB, MRPS23, KAT8, RAB35, MPDU1, SNRPC, DNAJC4, GATD3, TRIM66, IRAK1, CYC1, UNC45A, SRP19, HDDC2, CDR2L, RTL8A, MPV17, SF3B2, EIF2B3, DMAC1, TAS2R50, HYOU1, PGAP6, GALNT2, FTSJ3, PGM1, TRIM3, CCNK, MRPL51, THAP4, ISG15, TVP23B, KAT2A, CLN6, SNUPN, DYNC1I2, NOMO2, MICOS10, FDX2, MGAT4B, SNX22, CFL1, ZFAND2A, SHFL, PARP12, KLHDC2, PHF2, THAP3, MRPL58, SMIM30, TMEM41A, SNX17, SIRT6, MAN2C1, TSLIG3A, TRAM2, CRYL1, ASMTL, L3MBTL2, MRPL47, SRD5A3, SEC61B, YY1AP1, HCFC1R1, TMEM14A, TMEM80, CMC4, IFI35, RBMXL1, SPG21, IMMT, NPM3, CNPY2, NUDT16L1, ZBED3, ZBTB17, ALDH18A1, TRAPPC4, SUCLG1, TRMT5, SRA1, USE1, TRAPPC2B, ALG1, TCEA2, UFM1, CHCHD2, EIF3C, FTSJ1, NOL3, MAGEF1, KBTBD4, MGAT2, DNLZ, SEMA4C, GATD1, GLMP, UPF3A, RABGGTA, SRPRB, TM9SF4, MRPS33, AHCY, POLR3K, DUSP23, ACY1, MORN2, HARS1, WDR46, NDUFA7, NCBP2AS2, ATP6V0C, ARL6IP4, ELOF1, TMEM11, GCC1, RAC1, ATP6V1E1, UBE2D2, TMEM126B, SLC4A2, LGALS3BP, TXNDC11, LAPTM4A, ABHD14A, ECE2, ZSWIM3, BANF1, ARF5, TSPAN31, MED8, CFAP184, DUSP3, HMCES, GGA1, CUEDC2, PDCD6, DPP3, TCF25, PHPT1, SLC29A1, FTH1, YIPF5, SMDT1, ATP5ME, FGD1, ECSIT, OXA1L, ARHGDIA, MCRIP2, TMEM59, B3GNT9, ERH, TIMM17B, SLC25A11, PDZD11, LSM5, SUMO4, RBM8A, HDDC3, HDAC11, SLIRP, SMARCD2, SMIM29, SHOC1, CMTR1, BRI3, PKP4, SLC52A2, RPS19BP1, SLC38A7, SCAMP4, SRP54, DEDD, RPL27A, CLSTN3, COXFA4, ELMO2, ILRUN, KIAA2013, GPKOW, LAMTOR2, CUTA, FAU, SEC61A1, EFCAB14, DAG1, RSPH10B2, ENO3, NOMO3, HNRNPF, SLC25A5, AP2S1, YIF1A, UBE2E3, UBE2M, MRPL41, POLR2K, HPF1, PHACTR4, ENTPD6, EPHX1, DNAJB11, PSMC1, CD276, RTKN, NCSTN, PTMA, ARPIN-AP3S2, WASHC3, HLA-C, CFAP298, ZNF622, ATP13A1, SELENOW, FAHD2A, MRPL23, ACOT2, COPZ1, MAIP1, NFE2L1, AP5S1, UQCRH, LSM14B, MED18, MPI, RNF113A, LANCL2, SCAMP2, COMMD9, POFUT1, NDUFA2, PSMB8, CYFIP1, DCTPP1, ERG28, YIPF2, GAR1, SPATA20, TXNDC15, ALG3, OGDH, RRAGC, EMILIN3, QTRT1, CLPTM1, GOT1, MRPL54, OSBP, KAT14, CPTP, RAE1, NOC4L, SORBS3, AIMP2, INSYN2B, NMRAL1, RPS15A, ERLEC1, HTATIP2, MRPL46, ATP6V0B, PEX11G, ABHD12, CFDP1, TRPC4AP, DHX38, NIT1, NOB1, HIGD2A, SLC5A6, BCKDK, CAPNS1, GTF3C2, F8A2, TIMM17A, CIAO1, SIAE, USP27X, SNAP29, HSP90B1, APH1A, EEF1B2, NAA10, PDIA4, CYLC2, TOR3A, TOR1B, F11R, SLC3A2, TRAP1, RRP36, POLR2E, SDF2, PSMC5, ATAD3A, BCAT2, MAP2K1, RTRAF, NAA60, SLC50A1, MVD, NDUFAB1, PSMD3, DHRS4, TMEM258, THAP11, MAPK7, ILK, DCPS, TSN, HSPA8, PHC2, MRPL15, SMARCAL1, PATL1, CREB3, JAGN1, ECI1, SLC38A10, TYW1, RAB20, ELP6, MAT2A, CDIPT, CDC123, TCEAL8, LAMTOR5, ANKRD54, MRPS5, RPL10, RACK1, LSM1, MED10, NRSN2, SQSTM1, ERICH6B, NDUFB6, CIB1, COPS8, IPO13, ZNF768, TM2D2, HADHA, SDHC, XRCC1, CLIC1, INTS14, NAT9, MUL1, RAB5IF, PPIH, TGIF2-RAB5IF, PSG7, PUS3, TMEM129, SNX9, TUSC2, AMDHD2, CDC37, TLE5, ULK3, ARMC5, TAS2R30, DARS1, PTPA, MDH1, SDHAF1, PFDN6, FKBP2, RAB7A, MRPL18, SRRM5, HMGB4, RUVBL1, TCF7L1, RAMAC, F8A1, DAXX, ALX3, RETREG2, USP17L18, PDSS2, MSRB2, RAB3GAP1, YWHAQ, PI4K2A, CIAPIN1, SPTSSA, SLC25A23, NECTIN2, VPS35L, FLOT1, PSMA2, DCTD, TEX264, EHMT2, COMMD4, KCTD2, PTGES2, SH2B1, RPL36A-HNRNPH2, AIFM2, SLC5A2, FBXW4, SLC39A1, POP7, GSS, ATP5PD, DDX18, DXO, FAM177A1, PAIP1, FBLIM1, SDHB, SRPRA, GPR52, MMUT, RUVBL2, FPGS, SHISA4, MED27, OMG, MAST2, BAX, AAMDC, HEXIM2, PSMB1, NDUFA11, TPI1, TOMM40, ZNF304, BFAR, NDUFB8, TFE3, ELOB, ZNF358, ZDHHC16, UAP1L1, SPRYD3, EIF4EBP1, MTCH2, FBXW9, MRPL39, MANBAL, MRPL37, LENG1, PMVK, GAPDH, GMPPA, NDUFS6, TMEM256, CTSA, SAAL1, PSMD7, RNF26, TIMM13, ATP5PO, REXO4, TRIT1, ACOT13, SERTAD1, YJU2B, PRB2, PTCD1, TMEM185B, HEATR9, DOLK, ZNF414, CCDC107, YARS2, LSM7, UQCRFS1, MRPL53, DPH7, ARMCX6, TXNDC9, LMF2, TRIM27, ING2, SH3GL1, TIMM9, TMEM259, ELAVL1, ALKBH7, PAM16, NPTN, TMCO5A, CDC16, DHDDS, USP5, VAT1, PRKRA, CUL7, SAP18, SYMPK, ARFGAP1, ENDOG, TRUB2, HOMEZ, CUL1, LYSET, HSD17B10, RABEPK, PDCD5, USP39, SNRPB, SMG9, SELENOH, MTIF3, WDR25, IL18BP, MYL6, DBI, DCTN1, HDLBP, PDK2, RMND5B, ELP5, FUCA2, DHX32, TAF7, HRAS, PLCB3, CBR1, H3C11, COLGALT1, RALY, EIF4H, BOD1, TECR, PARP16, PCBD1, VARS1, METTL2A, VAV2, TMEM141, YKT6, ABHD16A, OCIAD2, GNL2, ZNF410, EIF3G, P2RY11, MRPL17, KDM4A, GNG5B, ATG101, NGDN, ALG5, ERP44, BTBD6, MBD3, YIPF3, SCYL1, COPB2, SMG5, ACTL6A, KIAA1191, MED19, EXOSC5, RMDN3, LSS, TMEM35B, PEF1, TMX2, CD63, CCDC51, TMEM101, SUPT7L, KCP, ISOC2, PEX5, VARS2, CARS1, ATF5, ZDHHC5, MORC4, ANAPC11, BEST1, NUDCD3, ZGPAT, GADD45GIP1, HSP90AB1, SERF2, NSDHL, MCM3AP, PELP1, PGAP2, STX5, NDUFB4, AAR2, MPV17L2, FASTK, CLCN7, CDKL3, SYS1, SMUG1, CSNK2B, PWP2, MRPL33, CRELD2, SPR, TXLNA, PRB1, CNBP, SNW1, PDCL3, AGPAT3, SART1, TAX1BP3, DRG1, ENY2, CHST14, POLM, FKBP1C, BOLA1, FADS3, RNF185, ATP5F1D, RABIF, PSMD8, AMMECR1L, POFUT2, GPR107, SURF2, H2BC14, IFITM3, ATP5MC2, DDX19A, VANGL1, MESD, BAD, GPC4, KPTN, SWSAP1, TXNDC8, POLR3H, TAPBP, NUB1, RNF121, ELOC, ZNF362, EIF1, LDHA, WDR12, HNRNPL, FNTB, USP18, ADSS1, ARMCX3, UFC1, TRIR, PLRG1, RNF208, PSKH2, ZPR1, ATP5F1B, IFT46, KCTD21, IAH1, ACTG1, KHSRP, HS6ST1, TAF9, TMEM208, MTFP1, ATP6V1F, PSMD1, PPAN, DGCR6L, YJEFN3, STT3A, DALRD3, NLRX1, RSPH10B, NDUFAF1, TMEM63B, TOR1A, HEXB, NSMCE3, PMPCA, PFDN2, SCO1, CAMK2N1, EDC4, GFER, SF3A2, SFT2D3, DDIT3, TXN, PSME3, ACTR1B, PIGU, NUDC, PPP1R42, AHSA1, COPE, TRAPPC2L, TMEM214, AKIRIN1, TOMM7, RARS1, NDUFV2, SSRP1, ZFAND3, RPL35, CYB5B, ILF2, B3GNT4, PGM3, DPAGT1, MED20, SPAG7, TMEM147, RHBDD3, MRM2, ATG4B, BTBD18, RPL18A, EMC1, UBA1, PARS2, MRPL12, BUD23, RNF181, RPP21, MRPL14, CDK2AP1, NDUFB3, PSMD4, CDK9, HACL2, NDUFV1, HSCB, NME1-NME2, TREH, PEX16, VPS72, HNRNPUL2, TMEM185A, MTA2, H2AC12, KCTD18, COQ6, VAC14, CTNND1, PEA15, STOML2, TMEM223, COPS4, KXD1, SLC35D2, EAPP, MRM3, PPP2CB, DUS3L, SMAP1, IVD, TMSB10, GMPR2, DNAJA1, DNAJC11, DIABLO, PIGY, ATP6V0E1, PFKL, TBL2, PARP10, NDUFB1, HABP4, RGS3, ABCD4, ZFPL1, SFXN4, PIGT, TMEM248, PRB4, NHLRC1, ZNF706, DMPK, CCT7, HNRNPC, CSTF3, PPP2R1A, SUGP1, POMP, TOE1, HYPK, RNASEK, XRCC5, SAFB, EIF2S2, TMEM219, COX8A, TOX4, SSR3, GMPPB, HECTD3, TPRN, GUSB, H4C6, TERF2, UBC, DDX47, MRPS6, GPN1, HSPBP1, RGP1, MORF4L1, MRFAP1, EMD, SYNJ2BP-COX16, ADCK1, IDI2, PLOD3, TAF10, TUBB6, EXOC3, ATF7, FAF2, LEO1, CCZ1, PLA2G4C, SLC25A6, BAG6, ABHD14A-ACY1, DYNLL1, DDX1, ALG2, HNRNPH2, ZNF561, NKAP, GTPBP6, SLC23A3, METTL26, MMADHC, FBXL12, ZC3H15, ZNF174, TULP3, SLC25A10, MRPL43, FOXJ3, UPF1, ARF6, SLC39A13, HDAC8, RRAGA, PDAP1, DGCR2, VASH1, TCTA, RNH1, DEXI, TMEM150A, AP2A2, MRPL9, MKKS, YWHAE, PGLS, MALSU1, ATP2A2, CEMP1, ASL, PLEKHJ1, DUSP12, DCTN2, NDUFC2, CYCS, SLC25A3, PSMG3, KCMF1, CDK5RAP1, ADO, SPATA2, MLF2, NCOA5, COX7C, CNOT3, TMEM53, DCAF5, TRMU, PDGFRL, HNRNPA1L3, DAP, PABPC4, TCEAL1, MTCP1, SLC25A26, MRPL21, B4GALT2, STX18, PBDC1, NGRN, STARD7, TRIM39-RPP21, H4C3, TCTN3, CALR, TMEM177, NPIPA7, UTP11, IP6K2, OLA1, RPP38, PDHB, PRKAG1, RTP4, PRPF4, SLC25A28, AP3D1, RNF25, URGCP, P2RX4, PTPMT1, DELE1, DDRGK1, MSANTD3, MRNIP, POLDIP3, SEPTIN9, COMMD1, ATP6V1G1, MAN2B1, ZNF48, PACS2, COA4, GNPTG, GTF2H4, YJU2, IL17RC, COX14, EIF5B, HMGCL, RPS6KA4, IFT43, HDHD5, ETF1, HGSNAT, MRPL4, PARP3, RNF7, CACFD1, TMEM161A, SAMM50, TPRKB, PPP2R5D, PPIA, RTN4, MRPL38, RBMX2, KCNS1, SUPT6H, STX4, SNRPG, ZC3H7A, STRIP1, VPS16, OR4F17, ARF4, SSR2, CDK5, PCGF1, DHRS4L2, UBE2D4, PPIL1, TMEM44, PRCC, MEAF6, SEC22A, PSMC2, EXOSC1, XAB2, EMC7, SCAP, RPS16, SCN1B, LRRC8A, DCTN6, YIPF1, CDK2AP2, TELO2, TM9SF1, RTCB, RAMACL, HPRT1, EBNA1BP2, GAA, ERVFRD-1, STN1, SLC35A4, ZNF511, RNF220, POP4, OST4, INTS3, AP2M1, PRKCSH, NDUFA6, CRELD1, PANK4, SGF29, D2HGDH, RPS9, DDX19B, TK2, DNAAF2, GLE1, THRA, MAGED2, VDAC2, B3GAT2, SRP68, TARBP2, NELFE, PPDPF, PSMA4, FAM174A, NDUFA12, PJA1, UBE2V1, PSMC4, SAT2, ATXN2L, ATRAID, CNOT9, ADPRS, BCL7C, UBL7, SUMO1, NDUFA13, TRIM41, H3C7, MOGS, RER1, CCDC12, GIPC1, PPP1R8, GORASP2, ATP6V1C2, LZTS2, SCAMP3, LMAN2, BCL2L2-PABPN1, ANGEL1, AP3S2, ALKBH3, AKIP1, RAB40C, PCGF2, MOV10, KCTD5, TSG101, MAN1B1, THOC6, QPCTL, CHCHD5, GOLGA5, PFDN1, LCMT1, RSAD1, TBC1D13, PRICKLE3, B4GALT4, GORASP1, FDPS, PIN1, ZNF263, AP4M1, NEDD8-MDP1, CRY2, SPOUT1, EIF4A3, SLC25A22, MGAT1, JMJD6, ZSWIM1, PDIA6, LRSAM1, NDUFS8, CDR2, TBCB, NME2, MYL12A, POLR1C, FBXL6, KRTCAP2, KLHDC10, S100A13, SF3B4, MTCH1, STAMBP, GNG5, UQCRC1, DNASE2, NR2C2AP, PTS, GTPBP4, FKBP3, MATCAP1, DNAJC7, RHOA, CISD1, FAM50A, RPL28, WDR18, MRPL52, PITRM1, SDF2L1, CTBP1, ABCF1, SERTAD3, PEX7, RANGAP1, TAF1C, VAMP5, KIFBP, RNF40, PPARD, COPS7B, RBM10, DYNLRB1, TUBB4B, APLP2, BAG5, ERCC3, RAB1B, CDK4, SMPD1, NDUFB9, LSM4, NDUFB7, TXNDC12, TSPYL2, PDHA1, ABT1, STUB1, TEX261, CCDC159, TIMMDC1, SEPTIN8, COPG1, POMGNT1, DPM1, PSMA1, COX6B1, RWDD2B, H3C8, UBE2L6, MEPCE, TBCA, TRIM14, RUSC1, ACOT8, DPH2, ANXA5, PSMD13, ETV7, STYXL1, ROMO1, NDUFS4, NTHL1, SLC35H1, UQCC3, CEP104, CDK5RAP3, YY1, PTMS, GTF3A, PSEN2, HIGD1A, DDX27, TMEM43, SUN1, PIP4K2C, UBXN4, SCAND1, RBM4, GET3, EIF5AL1, JTB, ZNF688, CD2BP2, DOLPP1, CDK10, BCL7B, CTPS1, DLGAP4, WDR55, SND1, POLR2G, YIF1B, DHRS7B, REPIN1, TXNDC17, ACOT1, CNPPD1, MKRN2, ZC3HC1, MRPL30, BEX3, SEM1, EBP, NPC2, POLR2C, ELMOD3, TMEM179B, TTC9C, OCEL1, TOMM5, SNU13, UBE2F, SDC3, EXD3, ATP5MF-PTCD1, FUT5, TXNRD3, EXT2, PTGES3L-AARSD1, BRAT1, KLHDC3, MTHFS, USB1, NSRP1, ADIPOR2, RBM42, CC2D1B, DCP1B, SLC29A3, NDUFB10, SBDS, UBAC2, IPO4, ZBTB22, METTL5, PSMD2, IER3IP1, SLC35B1, SIL1, ATP6AP1, ACOT7, PRMT5, RELA, PSME1, FAM3A, CHTF8, EEFSEC, REEP5, APP, DNPH1, ZDHHC4, XRCC6, RNF114, TVP23A, PSMB3, RPP25L, PPID, UCKL1, VEGFB, PRDX1, TAF6L, CNP, ATN1, PIGO, MRPS17, TFPT, AURKAIP1, RPN1, RFX5, STRAP, CTNNA1, WDR83, CD151, ATP1A1, UCHL3, COPS6, NELFB, SPATA21, TFG, POLR2F, NSMCE4A, MORF4L2, LYZL6, DHX58, FXR2, SMIM20, CDC50A, YWHAB, ELOA, MRPL22, PARL, CLK2, ATF6B, RIC8A, ARPC5L, TIMM50, NDUFB2, QDPR, INO80E, PSME2, CLTB, TMEM9B, FAM168B, COASY, AARSD1, HAT1, RIPK1, PHF23, MICOS13, EIF3K, WDR6, SH3D19, RPAP1, ZNRD2, TSPAN3, AMIGO3, POMT2, DPM3, SSU72, NDUFC1, VKORC1, SMYD5, PPCS, MED16, POU5F2, DRG2, EIF4E2, CHMP2A, TRPT1, CRCP, HDHD3, MAPK3, TPP1, LTBR, ELOVL1, FAM156B, LAMP1, RPP40, H4C13, CANX, PCK2, SEC24C, AAMP, PRPF6, ZNF76, SSBP1, NOC2L, GTF2F1, UQCRC2, ACAD9, MRPS12, TRAPPC5, ECE1, MRPS18B, ATXN10, WSB2, RNF31, PYURF, FKBP9, GFUS, TOM1, TIMM8B, UBALD1, SIRT2, DLST, TBC1D9B, CZIB, CFAP20, POLR2A, DOC2A, RAB5C, CWC15, TESK1, C1GALT1C1, PEX14, UNC50, PRR14, PNLIPRP1, PRDX4, CHD4, ATP5F1C, KARS1, NDUFV3, ATF4, HELB, CLRN1, TUBGCP2, PSMA7, UBE2A, ZCCHC17, NIF3L1, PLPBP, TMEM50A, SPG7, DPP7, GRWD1, CYB5R1, MCEE, UBE2Z, KDELR2, GPR137, NDUFA9, NDUFA10, DCAKD, HMOX2, PPP6R2, RETSAT, PSMD5, SPHK2, MTHFD1, COMMD6, SRCAP, ATOX1, ZNF691, SUPV3L1, FAM32A, PPM1G, MCTS1, SLC2A8, AKR7A2, U2AF1, PUF60, PRMT1, MORC2, SF3B5, RPUSD2, CC2D1A, SAE1, DNM2, EEF1AKMT1, UQCRQ, SMARCB1, RNPS1, HINT2, IGSF8, GNA12, CHERP, TRMT2A, LRRC42, MDH2, TMED10, PSMA6, STRN4, IRF9, PAF1, HSD3B7, ACBD3, MRPL24, ZNF777, GEMIN8, ATP5MG, DDA1, PLA2G15, PTPN23, NAXE, PEDS1, UBQLN4, SMIM19, FUS, SRSF4, FIBP, CETN2, SUPT5H, FASTKD4, CCDC167, EEF2KMT, RCC2, VPS25, FAM220A
